Paper: PMC3084765
Source: Rummagene, which extracts columns of genes from supplementary tables. Genes are given as human symbols even where the study used another organism, and not in the table's order.

Column: pone.0019147.s003.xls-Sheet1-Unnamed_2
Caption: expression was reduced only in control cells but not in IKAP-DR cells upon differentiation (**Table S3A**)  A, a list of the histone genes (clustered at chromosome 6) that were reduced only in control cells under differentiation. Also indicated is the fold difference in expression of each gene in differentiation compared to undifferentiation growth conditions. B, a list of calcium-ion binding genes induced only in control cells. Also indicated at the bottom of the figure is a group of genes clustered in chr5q31, that include 8 protocadherins and the solute carrier gene SLC25 along with their fold difference of expression in DF versus NDF growth conditions. C, a list of cytoskeleton-binding proteins induced only in IKAP-DR cells, this group includes 18 genes which are actin binders.(XLS)  Click here for additional data file
Genes (10): H3C4, H1-3, H2BC3, H4C12, H1-4, H2AC4, H1-5, H3C6, H2AC11, H4C3

Column: pone.0019147.s003.xls-Sheet1-Unnamed_9
Genes (21): SLC25A2, SLIT1, PCDHB4, CLSTN3, RYR2, VCAN, SULF2, GALNT2, SCG2, PCDHB10, GNS, PCLO, PCDHB6, PCDHB11, MMP15, NRXN3, CACNA2D1, PCDHB13, CLSTN1, PCDHB7, ASIC1

Column: pone.0019147.s003.xls-Sheet1-Unnamed_13
Genes (24): KIF1B, CAP2, DCX, MYO5A, SPTB, PHACTR2, TMOD1, SNAP25, MRTFA, SPTAN1, CLMN, GSN, JAKMIP1, MYO1D, SPTBN1, PDLIM5, DMD, EPB41L5, SGK1, TPM2, SYNE1, EZR, OPHN1, MYO9A

Column: pone.0019147.s005.xls-Sheet1-Table_S5
Caption: nervous system and specifically to neuronal projection and synapse structure and function (Figure 4B, **Table S5**)  A, Synapse and synaptic-transmission genes enriched in IKAP-DR cells compared to control in differentiation growth conditions (DF). B, Neuron projection genes enriched in IKAP-DR cells in DF. C, Nervous system development genes enriched in IKAP-DR in DF.(XLS)  Click here for additional data file
Genes (21): DMD, CHRFAM7A, SYT17, SLC30A3, PMP22, APP, SEPTIN3, LRRC7, GRIK4, SV2C, GABRA3, GRM8, SNAP91, KCNQ5, PCDHB11, NOS1, SNCAIP, SLC1A2, GAP43, CAMK4, SNAP25

Column: pone.0019147.s005.xls-Sheet1-Unnamed_2
Genes (21): APP, ETV1, SNAP91, GAP43, NCAM2, IQGAP1, GRIK4, CHRFAM7A, UHMK1, ALCAM, NOS1, NTNG2, GRM8, SLC8A1, VCAN, DMD, DCX, ARHGEF28, ATP7A, SNAP25, SLC1A2

Column: pone.0019147.s005.xls-Sheet1-Unnamed_4
Genes (27): GAP43, PMP22, NCAM2, FKTN, ATP7A, VCAN, FGF5, PCDHB11, DCX, ALCAM, APP, CORIN, EFNB2, UHMK1, ARHGEF28, USH2A, DMD, ZEB2, LMO4, NNAT, SNAP25, HEY1, SLC1A2, NTNG2, LRRC7, PDE5A, ETV1

Column: pone.0019147.s004.xls-Sheet1-Unnamed_1
Caption: in both NDF and DF growth conditions compared to control cells (Tables S1 and **S4**)  A list of genes with reduced or increased expression in IKAP-DR versus control cells in differentiation growth conditions (DF). Gene expression data were sorted using cutoffs of p<0.05 under FDR (false discovery rate) adjustment criteria of p<0.0005.(XLS)  Click here for additional data file
Genes (178): RYR2, FAXDC2, SEC14L1, CES4A, NCAM2, GABRA3, BCAT1, SEMA5A, ERGIC1, PARVB, TRHR, NOS1, PTPRB, NTNG2, SEPTIN3, ITGA9, TM4SF1, SLC8A1, MYCN, LIX1, RNF144A, SORCS1, IL17RD, TNFRSF19, PLAGL1, SESN3, GALNT18, ZNF804A, NTNG1, MME, RNF182, ENPP2, HEY1, ARHGAP20, PROS1, SV2C, PARP4, SLC30A3, MT1F, LDLR, MARCHF11, ARHGAP28, SEC24D, SMAGP, RBBP9, TLE4, LMO4, CNTNAP3, EXD2, PIK3R1, KIF20A, GALNT13, TSHZ2, ARHGEF28, PLXNC1, BAMBI, PMP22, BEND4, MARCHF4, FERMT2, PCDH9, KLHL13, RPL15, LONRF2, PTPRE, DMD, HK2, SULF2, CORIN, TAF9B, GLP1R, TSPAN8, HIPK3, VSNL1, RGS16, ADAMTS9, LRRC7, DOCK9, CYP7B1, SNCAIP, CRABP2, VLDLR, PTPRR, FGF5, CNTNAP5, CHRFAM7A, KIF2C, CAMK4, DNAJC5G, SFRP1, SNAP91, PCDHB11, ST6GALNAC5, AURKA, FUCA2, EFNB2, SLC6A17, CAP2, PDE10A, PGM2L1, PFKP, RNF152, DPP6, AGPS, ANK2, RGS13, TMEM248, TRIM54, ZEB2, IQGAP1, C7, UHMK1, MAN1A1, GRM8, MAGEA6, PNMA2, ABCA12, SLC1A2, MELK, PDGFRA, MAGEA3, CNTN1, DPP10, PNPLA4, PTPN13, NNAT, KCNQ5, MFAP4, USH2A, FAAH, DCX, PKHD1, CHRNA3, SNAP25, FKTN, GRIK4, CALM3, LRRN3, STAC, ZDHHC2, PLPP3, ALCAM, KDSR, GAP43, H3C10, GUCY1B1, KIT, MCM10, ELMO1, DACH1, PLCXD3, VCAN, ELP1, SYT17, ATP9A, ETV1, ZNF532, DHRS3, APP, MPPED2, FSTL1, MYH15, ATP7A, EPB41L4A, ABTB3, DLK1, M6PR, PPP1R13B, PIK3R3, ACBD5, IRF6, TBC1D1, TYMS, STOX1, LGR5, SCG5, PDE5A, CTSD

Column: pone.0019147.s001.xls-Sheet1-Unnamed_9
Caption: in IKAP-DR cells in both NDF and DF growth conditions compared to control cells (**Tables S1**)  A list of genes with reduced or increased expression in IKAP-DR versus control cells in non differentiation growth conditions (NDF). Gene expression data were sorted using cutoff of p<0.05 under FDR (false discovery rate) adjustment criteria of p<0.0002. Exceptions are NTC and SEMA3a which are significant but failed the FDR cut off (p = 0.001769 and 0.00044, respectively).(XLS)  Click here for additional data file
Genes (102): IQGAP2, MME, MFAP4, CHGA, NAV2, CD9, PRSS12, FABP5, AAK1, BNC2, PDE3A, ANKRD44, DPP10, TNC, RET, H2BC12, SEMA5A, SYT4, ITGA9, SEMA3A, LZIC, RERG, AFF3, RUNX1T1, SPRY2, ENPP2, TFPI2, DPYSL3, PLD5, LONRF2, ROR1, ZDHHC2, RBBP9, DOCK9, DCN, PDE7B, TIAM2, PTPRR, KIF21A, FGF7, RFTN1, ADM, TEAD2, ADAMTS19, CNTNAP4, KIT, PNPLA4, POPDC2, IL17RD, CDH11, EGFR, PKHD1, CALM3, SGK1, LAMP5, CACNA2D1, CADPS, TRHR, LAMA4, TSPAN18, GNG11, NTNG1, VLDLR, ADAMTS9, FRMD6, FUCA2, DACH1, NFIB, SPRY1, CADM1, TAB2, ELP1, EDIL3, TNR, GPC3, ESRRG, MAGEA6, CDH18, ATP9A, LRRN3, ISOC1, ENC1, MRAP2, DOK4, EPB41L4A, C7, SNAI2, VSNL1, ABCA12, CNTN1, SEMA3C, MPPED2, PDGFRA, MAP3K1, TES, SEC24D, GALNT13, KDM4C, PLCXD3, NELL1, CHRNA3, CACNA1C
